Paper: PMC11061611 (part 4 of 10)
Source: Rummagene, which extracts columns of genes from supplementary tables. Genes are given as human symbols even where the study used another organism, and not in the table's order.

Column: cd-23-0857_table_s4_suppst4.xlsx-Epithelial_F2-pEpi5_FU2_shared_adhesion_CD9_RHOC
Genes (100): ITGB4 FA2H NPSR1 TPM4 CST6 ARPC1A KRT7 S100A11 RRAS CLDN14 IL2RG OCIAD2 ANXA2 SERPINB5 PHLDA2 CKLF DSC2 ACSL5 PDLIM7 LAMA3 ANXA3 LMO7 CSTB FLNB ITGB1 GPRC5A TMEM265 PLEC ANXA5 MMP28 CEACAM6 IFNGR2 CLDN7 SQOR TIMP1 PLEK2 JPT1 CEACAM5 SDCBP2 ACTB MET CGB8 MYL6 SFN GJB3 IL32 ETS2 LAMB3 EMP1 TUBA4A CDA DSG2 CLTB RALA BZW1 AHNAK2 GDPD3 TNFRSF12A SDR16C5 ANXA1 CD63 CALB2 FERMT1 LMTK3 RHOC TM4SF1 RAB10 CAV2 SULT2B1 CLIC1 RAC1 F3 RHOF IL1R2 S100A10 S100A16 KRT8 SH3BGRL3 GJB4 CD9 S100A6 CGB5 LAMC2 ITGA2 KRT19 RAB5IF VAMP8 ANTXR2 CD59 MYL12B ECE1 COL17A1 S100A14 MYL12A SERPINB1 DHRS9 YWHAZ CAP1 PLIN3 ISG20

Column: cd-23-0857_table_s4_suppst4.xlsx-Epithelial_F2-pEpi6_FU2_shared_parietal_ATP4A_ATP4B
Genes (97): CADM2 GBGT1 NID1 HACD1 LIFR CPEB4 CKM DUSP19 ESRRG CYB5R1 ESRRB MPC1 TBC1D14 RBPMS2 ALKAL2 RGN FILIP1L ATP4B FXYD4 SLC60A1 FUT1 KCNQ1 HRH2 SULT2A1 CKB GLUL FGA SYNGR1 VEGFB APOBEC2 ATP1B1 CLCNKA SYNE1 DUSP4 SLC2A12 IDH2 SMIM38 G0S2 SIK2 FABP3 KCNE2 CYFIP2 CKMT2 CBLIF CLIC6 ANGPTL3 PXMP2 CPM RAP1GAP LAMB4 TRIM50 SLC25A4 UBE2QL1 TPD52L1 CCNJL GREM2 PTGER3 A4GALT IGFBP2 GRIA4 GPR155 REXO2 ATP4A ENOX1 SLC4A2 IGFBP5 CCKBR EIF5A2 TM7SF2 CTIF AQP4 KLK11 LRIG1 APLP1 INSIG1 RELL1 KCNJ16 CDH2 HPN PDGFD TFR2 RGMB ETNPPL RAB11FIP2 SIGLEC11 LDHB ADGRD1 FGG SLC26A9 COL2A1 TRIM74 FRMD1 CPA2 CHST3 ALDH1A1 SCPEP1 SLC16A7

Column: cd-23-0857_table_s4_suppst4.xlsx-Epithelial_F2-pEpi7_FU2_unique
Genes (88): FXYD2 CD7 CEBPD RBM15B CSAG3 SP5 CPA6 AMACR ACSS3 ALPK3 DBN1 VCAN EVX1 IGF2 DEFB129 SULT1C4 FBLN2 CPN1 RAMP2 PRSS23 CHST13 PCBP1 DES SYN3 ITGA9 FOLR3 COL4A1 FKBP10 RAB34 SOX18 LBX2 SALL4 TSPAN18 TGFBI HOXB13 FAM162B EPHA6 GPC6 FADS2 PAH HOXD10 TMPRSS11E SLIT1 GPX3 TMPRSS13 C20orf204 BAMBI MEF2C CKB LAPTM4B GLIPR1 SLC39A2 CA8 PKIA LDHB PTP4A3 XCL1 MFAP2 OBSCN RPL23 HOXD13 FCER1G IGF2BP1 AGT SGCG PRAC1 EVA1A ARID3A SLC19A3 CTNND2 SNCAIP NES ASGR2 H1-10 HOXD11 C2 UPK1A GNG4 DPEP1 ERP27 ADAMTS19 NENF GUCY1A1 FGB H1-4 OLFML3 ID1 THPO

Column: cd-23-0857_table_s4_suppst4.xlsx-Epithelial_F2-pEpi8_FU2_shared_histone
Genes (100): H3C10 CDC25A ZWINT DHFR CDT1 MELK ORC6 H2AC21 RAD51 RANBP1 NSD2 MCM4 MCM7 GINS2 BRCA2 DNAJC9 FANCI H3C4 TIMELESS DTL DYNC2I2 RNASEH2A DNMT1 MCM10 CARHSP1 MND1 TCF19 POLQ SPC25 RAD51AP1 TUBB RFC4 RBL1 TK1 H2AC16 C21orf58 CDCA5 ESCO2 H1-4 CLSPN TMPO CHAF1A MCM5 PCNA TYMS MYBL2 H4C3 TUBG1 E2F7 UBE2T CENPM RRM1 DSCC1 H1-3 POLD1 RAD54L RECQL4 CENPK MCM2 PCLAF ATAD2 CENPX ASF1B LIG1 H1-5 CDC6 E2F8 CHAF1B EXO1 BRCA1 POLA2 H2AC12 H3C2 PKMYT1 EZH2 FAM111B FANCA GINS1 DEK HMGB2 ATAD5 NASP MCM3 E2F1 UHRF1 HELLS MCM6 CHEK1 SIVA1 H3C3 FEN1 MNS1 H4C6 CENPU RRM2 BARD1 ZNF367 RFC2 CDC45 DUT

Column: cd-23-0857_table_s4_suppst4.xlsx-Epithelial_F2-pEpi9_FU2_shared_B
Genes (98): NT5C3B KRT10 PLAAT3 UPK3A MED24 HOXA13 GRB7 RTL8A NOL6 CCDC107 SMU1 NDUFB6 UBE2R2 DNAJA1 AKR1C3 VAV3 NFX1 EDNRB PTK7 TLN1 MEA1 MSL1 CLDN3 MRLN ERBB2 KRTAP4-1 SMIM29 CHMP5 SESN1 SMARCE1 PTP4A3 TOPORS ACLY GCC2 METTL26 BCAP31 KRT19 TNNC2 CYP2B6 QPCT CNP THRA P3H4 FXYD5 SPSB3 APOD WIPF2 IGFBP4 FIBCD1 GSDMB TOMM6 ORMDL3 EFNA3 PROCR KRTCAP2 KRT23 QPRT PSMD3 B4GALT1 SLPI NUDT3 JUP KRT15 PID1 POFUT1 TZMP1 CYB5B PRSS3 CREB3 STARD3 ASCL2 PPP1R1B WDR24 EIF1 FDPS ARPC1B CYP2W1 RAB25 MIEN1 IFITM1 UNC13B GAL3ST4 CASC3 CDK12 FBXL20 ICA1 EFNA4 MSRB2 TMEM141 HINT2 PGAP3 HMGCS2 GLO1 RGP1 KIF5B APTX PGGHG RARA

Column: cd-23-0857_table_s4_suppst4.xlsx-Epithelial_F2-contaminant_1
Genes (78): HCLS1 WAS MAP4K1 SIT1 DOCK2 MYO1G ACVRL1 SRGN GYPC CD53 ITGB7 ENTPD1 JCHAIN TNFRSF13B CORO1A TCF4 LSP1 ST8SIA4 ASB2 P2RX5 EMP3 SP140 HCST SUB1 ITGA8 CD48 SEPTIN1 MEI1 GMFG RUNX3 BEST3 TRPV2 RHOH CELF2 LPXN CD38 CD27 TBC1D10C MEF2C RAC2 CYRIA PTPN7 CYTIP RECK P2RY8 SLAMF7 VIM WIPF1 CD79B CD79A CD19 PNOC MDGA1 PRKCB NUGGC APOBEC3B ARHGDIB CD52 MZB1 DERL3 CCR10 SELPLG PTPRCAP TMEM156 IRF4 TNFRSF17 DYSF ATP6V1G2 IKZF1 SH2B2 ACAP1 USP51 P2RY10 TENT5C CSF2RB NCF4 POU2AF1 LAX1

Column: cd-23-0857_table_s4_suppst4.xlsx-Epithelial_F2-pEpi11_FU2_unique_MED1
Genes (75): SERPINA4 PGAP3 MGAT4B DHRS7 COTL1 PNMA6A EIF2S3B AKR7A3 TKT MED1 GSR FAM162A TNFSF11 GSPT2 ARMC9 COX6C COX7C ARL17A KLK13 YWHAH STARD3 AKR1C3 AK1 CTSB FTL MTDH MGST1 PSMD1 AKR1C2 ARL17B ATP5ME CLU VSIG1 S100A14 HSP90AA1 CRIP1 ANXA4 UBQLN3 VDAC1 TMA7 RPS29 KANSL1 RPL38 HOXD12 SULT1A3 PRELID1 UQCRB TRIM54 SLC19A3 TNNI3K LEMD1 CD24 ACMSD KLK10 GAL MIEN1 PRSS21 SH3KBP1 MRPL23 PARVB MTUS1 CHCHD10 CPS1 FAHD1 ADAM9 G6PD SDCBP ERBB2 SQSTM1 CDK12 NICOL1 NQO1 LRIT3 STK39 GPX2

Column: cd-23-0857_table_s4_suppst4.xlsx-Epithelial_F2-pEpi12_FU2_shared_FU1
Genes (75): TLR9 ITPRID1 CALHM1 TAMALIN AVIL MAPK10 TAS1R3 CHST2 IRAG2 SELPLG GRIK1 HTR3E B4GALNT4 CPB1 TRPM5 TECTA DCLK2 PIK3R5 ABI3BP SCN5A PLCB2 TNN SH2D6 DEPDC7 MATK GNG13 CORO2B POU2F3 FYB1 CHAD FCRL2 BMX CRYM NRG3 LRRN2 PCDHA8 FOXI1 PCDHB2 ALOX5 PTGS1 LHFPL3 FGF8 ANKRD20A1 KIT SDC2 CALCA PLCG2 CACNA2D2 MELTF HTR3C IL37 HMX3 GNAT3 GNB3 NRROS CD300LF PTPN18 AZGP1 IL25 HCK GABRA4 TMEM108 OR14A16 PSTPIP2 NMU RGS13 PIK3CG PLEKHG7 NPY DKK2 SH2D7 HPGDS DKK3 ZNF804B DCC

Column: cd-23-0857_table_s4_suppst4.xlsx-Epithelial_F2-pEpi13_FU2_shared_gastric_mucosal
Genes (94): DCHS2 CLU CD81 HLA-DRB5 THBS1 C16orf89 SLC39A8 ZG16B LDB2 FUT9 MIA SEZ6L2 HLA-DPB1 HLA-DMA HTRA1 ETV5 SELENOM CFB MSMB GP2 LMCD1 PRDX4 CREB3L4 ID2 CLDN2 FKBP11 HLA-DPA1 PTPRZ1 CLDN10 FAM3D PGC CLUL1 VWA1 S100A1 CD74 GADD45G KCNN4 HLA-DRA EPHB3 LRMDA CXCL17 SRARP SLC12A2 AQP5 MUC6 GAA PRR4 P3H3 SHISA6 SERPINA5 PDIA2 FGFRL1 GLP1R CST3 TMPRSS3 GADD45B ARHGDIG COLGALT2 CPD CGREF1 GMPR SNTB1 SPDEF LYZ SSR4 VIM NUCB2 PRSS23 COL18A1 CTSF TMED3 FAM3B TNFRSF19 NPDC1 SCGB3A1 HLA-DRB1 FMOD STK32B A4GNT LAMP2 TESC SERPINA4 NAAA C2CD4B COL11A2 LTF HPN VKORC1 REG3A ELAPOR1 TMEM98 IFI6 PALMD C6orf58

Column: cd-23-0857_table_s4_suppst4.xlsx-Epithelial_F2-pEpi14_FU2_unique
Genes (87): MT4 APOD CLEC2L LYPLA2 PRR9 HSPB6 FAM149B1 CD36 KLK12 CYSRT1 GBE1 VAT1 USP5 ZFAND4 SHISA4 FGF3 NSMF UPK2 CLSTN2 CST1 NELL2 SLC22A31 LYPLA1 LRRC43 CST2 NES TNNC1 RASGRF1 KRT86 CST7 CES1 TRH HOMER3 CSAG1 ANXA9 DPY30 SAPCD1 ATP6V0E2 FOXH1 PTK7 KCNMA1 PABPC1 CRYAB KRT31 NIPSNAP1 IGF2 TPD52L1 NOMO2 CASTOR1 EFHD1 GRN LY6G6D NUDT16L1 FRAS1 PSORS1C2 KCNU1 CIBAR1 SBSN LRRC15 GDNF DPEP1 RHOQ STRIT1 MYL3 S100A3 UPK3B COMMD9 KRT81 GGH VSIG8 FKBP10 PLOD2 COL4A1 PLS3 CHI3L1 RNF182 GRAMD1A ITM2B ZNF385A GPX3 PLA2G4A KRT38 MUCL1 ECEL1 DYSF AIRE DPYSL3

Column: cd-23-0857_table_s4_suppst4.xlsx-Epithelial_F2-contaminant_2
Genes (60): DERL3 MUC12 ST8SIA4 HS3ST3B1 TLR10 DUSP5 A1BG NCAN PDE4B FCRLA SLC9A9 MYCBPAP LY96 NR4A1 PECAM1 JCHAIN ZNF391 C16orf54 CD38 XBP1 H2BC18 BEND4 LOC102723407 CCDC69 SLAMF7 KCNN3 P2RY8 PPP1R16B IRF4 TGFBR3 GYPC MZB1 RCSD1 KLK4 TNFRSF17 BRSK1 AIM2 THEMIS2 TXNDC5 KLHL6 SLC8A1 BHLHA15 KIF19 BRAF CCDC102B NLRC3 PNOC RFLNB TAGAP NR4A2 FCRL5 FCGR2B NCF4 PIM2 JSRP1 MIXL1 CTHRC1 ADA2 ZIK1 PHACTR3

Column: cd-23-0857_table_s4_suppst4.xlsx-Epithelial_F2-pEpi16_FU2_shared
Genes (83): C20orf141 LY6K AMOTL2 SIGLEC6 EFNA1 CYP11A1 ADM C1S PALM2AKAP2 COL5A1 ART4 FSTL3 STC2 VTCN1 SLC2A1 PDCD1LG2 ANKRD1 NPPB OLR1 NRN1 SLC2A3 HSD17B1 PFKFB4 GPR146 ITGA5 LEP MT3 HILPDA CRH HEG1 MTSS2 EPOP PHACTR1 SOX15 RGS10 TIMP3 ENO2 IGFBP3 PSG5 CLIC4 AEBP1 HPCAL1 POFUT4 CSF3R MMD2 ADGRE1 P4HA1 SERPINE1 CAVIN1 HK2 LDHA NXN SH2B2 EGLN3 ATP6V1C1 S100A7A CEBPB DNAH11 LOXL2 GATA3 TMEM40 SORCS2 FGF11 CSF1R CPVL RRAGD PLIN2 TRIML2 EBI3 SLC43A2 FEZ1 ATG9B APOE NOG INHA PSG2 HCAR2 BNIP3 COL12A1 SH3GL3 BIRC7 PTGIS WNT11

Column: cd-23-0857_table_s4_suppst4.xlsx-Epithelial_F2-pEpi17_FU2_shared_chief_PGA3-5
Genes (80): LIPF MT1X CGNL1 CELA3A NUPR1 RNLS MT1H PDIA2 MT1G FOLR1 SCUBE2 GNMT GLUL MT2A SCTR HTR1E RARRES2 DEFB131B ARHGDIG SLC22A31 GSTM3 SBSPON GUCY2D B4GALNT2 DUOX1 CYP2C8 ANAPC16 DCXR CIRBP ALOX15B PGA4 CXCL17 TENT5C S100A1 TMED6 NUCB2 MT1M ZBTB16 CHIA B3GAT1 CELA3B GSTA4 GPER1 PLTP HOPX EFEMP1 PGC LEPR SEC62 CIMAP3 PDILT PAIP2B NIBAN1 GAMT GABARAP HPN TCEAL2 MT1F AZGP1 CCKAR ANKRD65 PEBP4 NDST3 GPRC5C NR2F2 IRX3 KLK11 TIFA EPHA5 MKX BEX5 PLA2G1B C11orf21 PGA3 MT1E PGA5 GPHA2 CCDC110 POPDC3 LRRC17

Column: cd-23-0857_table_s4_suppst4.xlsx-Epithelial_F2-pEpi18_FU2_shared_enteroendocrine
Genes (89): PCSK1 GUCY1B1 OR52N5 WNK3 FGF14 CAMK2B BEX1 SSTR2 P2RY14 PSD ACTL6B SPTBN4 ECE2 CFC1 PDZRN3 CCKBR AQP8 SNAP25 DACH2 GHRL RGS17 KIRREL2 CACNB2 ABCC8 BAALC NPW NSG2 MORN5 LMCD1 VWA5B2 OR52N1 KCNJ6 GDAP1L1 RIMS2 SLC38A3 SCN3A KIF5C SYT4 GFRA3 APLP1 SLC18A2 MAOB GPR42 RBP1 BOC MARCHF4 SRRM4 TRPC4 NOVA1 GABBR2 PCSK1N NALCN STMN2 CLPS ITGBL1 RAB3C ACSL1 SYT5 VSTM2L INA S100A1 DUSP26 RBPJL HDC MBOAT4 CHGA RPRML RAPGEF4 LHX5 RFPL2 FFAR3 PDE8B PTPRN DEPP1 CLEC4G MAP6 SLC22A17 MC4R INSRR KLK11 LY6H NRSN1 PPP1R1A HMX1 SCG3 KCNK3 CDK5R2 PTF1A CPLX2

Column: cd-23-0857_table_s4_suppst4.xlsx-Epithelial_F2-contaminant_3
Genes (85): CNTN5 PCDH18 SYT11 CXCR6 GPR174 SPOCK2 FLI1 C3AR1 JAK3 PTPRC TNFRSF4 GABRR1 TMEM47 ASPSCR1 LIX1 LTA NCKAP1L WIF1 PCDHB12 IL2RA TNFRSF18 IL1R1 STRIT1 HS3ST4 RBP1 PTPN7 CD28 SLAMF1 CCR4 FGF20 ANKRD34B CD247 HTN3 LCP2 MYH7B TOX2 LEF1 ABCB1 SIRPG ASB4 PCOLCE2 PGM5 PCP4 IL7R UBD IL10 APCDD1 LCP1 NDP WNT6 LRRC3B ARHGAP31 LTB HOXD8 CLEC2A NKD1 GLUL DGKI PHYHIPL BMP5 SP5 CCR5 ICOS CD3G CERS3 F13A1 ITGB2 IGF2 LAPTM5 GLIPR1 FZD10 GPR25 CTLA4 SRARP PITX2 CCR7 FOXP3 CD3D CTNNA2 CD3E P2RY10 IL2RB EMX2 BAMBI SPN

Column: cd-23-0857_table_s4_suppst4.xlsx-Epithelial_F2-pEpi20_FU2_unique
Genes (73): APOC1 AGXT2 SARDH APOA2 LCT SLC37A2 KCNJ13 VTN CD7 TTR TFPI MFGE8 NDUFB5 PCP4L1 PPP1R14A PEG10 CAMK2A MTCL3 PAH PGLYRP2 GLUD1 S100Z PLTP CPN2 SERPINH1 SELENOP HPN COL5A2 SERPINC1 ADGRD1 LGALS14 SOAT2 PROCR PLG NKAIN1 SUSD2 F2 PTGIS UNC13A DIO1 CHST9 MYL3 ERVV-2 DRC2 COL6A2 ASGR2 TFEC PCOLCE FMO1 ELFN1 ZNF716 FKBP11 TMIGD1 HOGA1 MSR1 SLC16A4 GDF1 APOE LRTM2 AFP SCG3 GSTA2 MXRA8 CA4 SMLR1 TNNT1 CUBN IDH1 SGCE GPC3 TMEM207 UPK3A BPIFA1

Column: cd-23-0857_table_s4_suppst4.xlsx-Epithelial_F2-pEpi21_FU2_unique
Genes (66): SLC6A11 DCDC1 CCBE1 GRIP1 MAGEB16 GABARAPL1 PDPN SLC27A6 DNAJC5B DBX1 MAGEB1 SUN3 TKTL1 ARMCX2 CT45A10 PADI3 TCF7L1 WASF1 CHODL IGDCC3 AARD JAKMIP2 CTNND2 SCML2 PRR20G KLRC2 MAGEA11 MARCHF10 PKIA IGSF1 CLCNKB MAGEC2 APBA2 ANKRD7 TTC23L CECR2 ADAM23 CTCFL DPEP3 TENM1 LIMS2 TRO GTSF1 FABP7 ZDBF2 ZNF614 BAAT NRSN2 CERS3 TDRD9 ACTC1 ZNF382 ELOVL4 CRH ADAM18 ADGRL3 PLAAT5 UBE2E2 ZNF804A MAGEA1 NLGN4Y NUDT10 COL23A1 SLC12A4 EVC2 THSD7A

Column: cd-23-0857_table_s4_suppst4.xlsx-Epithelial_F2-contaminant_4
Genes (63): JSRP1 P2RX1 EYA1 KCNA3 RBP4 TMEM158 BTLA ITGB2 FCGR2B CLEC7A PTPRCAP SRGN SLAMF7 ITGB7 TXNDC5 DERL3 TUBA1A TAGAP PIK3R5 TASL BMP6 KCNK17 NTM CCR10 FCRL5 JCHAIN LAX1 TSC22D3 UBE2J1 MEX3B ASIC5 XBP1 CYTIP MZB1 PIM2 MIXL1 RHOH PECAM1 TENT5C ANKDD1A HUS1B ADAM19 CD38 GFRA3 DUSP5 PPM1E ABCB4 TSPAN32 TNFRSF13B PCED1B CADM1 EAF2 RASGRP3 MEI1 TNFRSF17 C16orf54 CD79A TSKS RGS1 PIK3CG WNT9A PDZRN3 HCN2

Column: cd-23-0857_table_s4_suppst4.xlsx-Epithelial_F2-pEpi23_FU2_unique
Genes (86): OTULINL MLN DACH1 PCLO DBN1 NTS GDAP1 SYT13 F10 CHRNA7 IL13RA1 GPRC6A SLC25A27 GRIN2C CACNA1H PAM RIMBP2 ENPP2 KCNH6 MS4A8 ALDH1A2 HOPX FRG2B PROX1 APOC2 RTBDN LYPD8 C2CD4C MANEAL WNT4 ITGB8 PKHD1L1 CACNA1A NR2F1 APOL4 TSPAN7 SLC29A4 KRTAP5-5 LFNG GUCY2C VPS13A INSM1 SLC38A11 RBP3 FSD1L SLCO5A1 TNFRSF11B C2CD4B CDKAL1 MYT1 PAX4 SOX4 KCNH2 VWA5B2 OR51E1 TMEM200A MATN2 CHGB PTCH1 RFX6 ANXA13 DPP4 CIB4 ASCL1 HEPACAM2 LRTM1 PPFIA2 SCG2 CADPS MDK ETV1 H2AC6 ST18 TBPL1 TUBA1A NEUROG3 ERV3-1 RUNDC3A COL4A4 KCTD12 NAAA PRUNE2 SPMAP2 SLC25A29 KCNB2 TM4SF4

Column: cd-23-0857_table_s4_suppst4.xlsx-Epithelial_F2-pEpi24_FU2_shared
Genes (94): ESRRA PSMF1 BST2 DDRGK1 RPL12 NOX1 RPL36 NOP53 GPX4 RPL4 EBPL RPL6 RPS5 GSTM1 CDX1 RPL11 TRABD2A RPL7A RPS19 RPS13 RPS6 RPS3 EEF2 CCL15 EEF1G RPS16 RPS4X RPL8 RPL18 PSME1 NACA ADISSP ALKBH7 ANXA13 REG1A RPS8 REG1B RBCK1 RPL21 RPL36A RPL23A RPL31 RPS12 LETMD1 RPL35 RPLP0 ITPA FTH1 ATP1A1 RPS14 RPS11 TMEM176B AIG1 RPL27A RPS25 EEF1A1 IDH3B RPL39 RPL28 RPL5 RPL10 RPS15 RPS23 VPS51 UQCRH RPS7 RPL22 RACK1 AQP1 RPS18 RPL41 RARRES1 RPL30 RPL19 PLEKHJ1 RPS27 RPL18A RPLP2 CCNB1IP1 ARHGAP4 RAMP1 RPS9 EIF3F TMEM176A EIF3K RPS28 PKDCC RPLP1 RPL37 RPL10A RPS27A EEF1B2 POU6F2 SLC25A6

Column: cd-23-0857_table_s4_suppst4.xlsx-Epithelial_F2-pEpi25_FU2_shared_squamoid_KRT13_KRT4
Genes (84): KRT13 IL1RN CRISP3 GCHFR KLK12 RAD9B LYPD2 NCCRP1 TMPRSS11A HSPB8 TTYH1 LCE3E CALML3 SPRR2D CCDC69 SYNPO2L SPRR2F PORCN MGAT1 CAPN14 PAX9 SLURP1 SPRR2A RHCG CEACAM7 IL36A ABLIM3 A2ML1 CRNN GZF1 MAL KRT16 S100A9 RNASE7 TMPRSS11B EMP1 TMPRSS11D SPINK5 CHI3L2 CLCA4 PRSS27 KRT24 CD200R1 CNFN TMEM40 SPRR2B SASH1 FBXO32 SBSN FMO2 ECM1 SPRR3 TTC9 SPRR2E CRCT1 KRT78 TGM3 S100A8 PADI1 CYSRT1 MXD1 MUC21 ZNF365 PPL S100A12 SERPINB3 KRT6A SRPX2 RAB9A CSTA EPHX3 KRT4 CSTB AIF1L SPRR5 NDRG2 PHLDA1 SPINK7 SCEL CHST4 NIBAN2 SPRR1B ANXA9 SERPINB13

Column: cd-23-0857_table_s4_suppst4.xlsx-Epithelial_F2-pEpi26_FU2_shared_proliferation
Genes (100): NUSAP1 CENPE CDCA8 FOXM1 ARHGAP11A PHF19 DEPDC1 LBR BORA PBK CKAP5 HJURP HMMR GPSM2 KIF23 CKS2 MAD2L1 INCENP HMGB2 IQGAP3 KNSTRN TACC3 SPC25 PIMREG GTSE1 BIRC5 PSRC1 KIF18A CDKN3 TOP2A ECT2 NCAPG NUF2 SMC4 CCNF KPNA2 TUBB4B KIF2C KIF4A KIF14 ANLN SAPCD2 AURKA NEK2 TPX2 RAD21 SGO1 RACGAP1 CENPF AURKB TUBA1C MKI67 PRR11 CCNB1 CDCA2 CDC20 TIPE1 KIF22 CEP55 CIT HP1BP3 NDC80 TMPO DLGAP5 CENPW CDC25B LMNB1 UBE2S NCAPD2 DBF4 KIF20A ARL6IP1 CENPA TROAP CCNA2 KNL1 PTTG1 ARHGEF39 MIS18BP1 CDC25C UBE2C CKAP2 CCNB2 BUB1B CKAP2L KIFC1 CDCA3 PIF1 ASPM CDK1 PRC1 SACK1D TTK BUB1 PLK1 KIF11 SGO2 REEP4 KIF20B SPAG5

Column: cd-23-0857_table_s4_suppst4.xlsx-Epithelial_F2-pEpi27_FU2_unique
Genes (61): CALHM5 DRC11 DMRT1 CIDEA TIMP2 CPXM1 PSG4 BEX1 COL25A1 POM121L2 SOX15 NLRP5 GH2 GOLGA8M CD300E ANGPTL7 SLC7A10 CNN1 PSG2 IL31RA TUBB3 CFHR3 KCNV1 TCEAL7 L1CAM IGDCC4 ANKRD33 TUBA1A CAPN3 RASGEF1C PSG9 ZNF835 OXTR CST7 BNC1 PRR20G ANKRD30BL TAC1 ZNF679 MARCO FMNL1 JPH3 DIRAS1 GRID1 FAXC DPEP3 EEF1A2 MAG ENTPD1 KLK5 ARSI MORN3 CLGN CLIP3 DRD2 CPA4 RAB39B CD79B SLC35G2 MAP1B FLNC

Column: cd-23-0857_table_s4_suppst4.xlsx-Epithelial_F2-pEpi28_FU2_shared_metaplasia_TFF1_MUC5AC
Genes (94): PPARD TFF2 BCAS1 FMN1 DDX60 MUC1 SLC7A8 NKX6-2 NHERF2 B3GNT6 PSD3 ANKRD36C MUC5AC SPATS2L APOL1 B3GALT5 ABCC5 LGALS9B VSIR EPS8L1 RASEF ERLN EFHD2 SYTL2 IFI27 RFLNA PLCXD1 CCL28 CACFD1 VSIG2 RALGPS2 RAB37 CA2 FER1L6 IGSF9 MLPH RASSF6 SYTL4 PSCA LIPH GALNT6 RNASE1 FAM177B ACER2 GIPR SPTSSB KLF2 DUOX2 SMIM5 RAB27A EEIG1 VSIG1 SLC5A5 CSTA SMIM14 SYTL5 ADGRF1 SOSTDC1 CYP3A5 SCNN1B ABLIM1 TFF1 GSN CTNNBL1 ANKRD29 GKN1 VILL REP15 FAM3B S100P MGLL FSIP2 UPK1B SCGB2A1 LGALS9C C1orf116 PSAPL1 ATP2A3 SLC9A1 OASL PLAAT2 P3H2 AKR1C2 SLPI HPGD B4GALNT3 CAPN8 FA2H BICDL1 GKN2 CAPN9 MUCL3 GPX3 SGSM3

Column: cd-23-0857_table_s4_suppst4.xlsx-Epithelial_F2-pEpi29_FU2_shared_NFkB
Genes (94): HEXIM1 HSPA2 NFKBIA HSPA1B NFKBIZ NRARP TNFSF9 HBEGF DNAJB6 PPP1R15A HSPA1A FOSB PMAIP1 JUNB KDM6B MYADM BRD2 FOS RSRP1 BCL3 SLC38A2 CDKN1A DNAJB1 ITPKC CLK1 ZC3H12A JMJD6 DNAJA4 ID2 HSPA6 JUN CCNL1 KLF4 IER5 TSPYL2 ARL14 JUND ANKRD37 TAF4B SLC5A3 LDLR EGR1 NXF1 GADD45B PLK2 IFRD1 TENT5A IER2 SOCS3 CBX4 ZFP36 UBB HSPA8 UBC NR4A1 IER3 CHORDC1 CD83 MCL1 ADM MIDN RASD1 BAG3 PLK3 DNAJA1 ZFAND2A TOB1 FOSL1 PPP1R10 ZC3HAV1 CXCL3 BTG2 EGR2 NUFIP2 DUSP1 SERTAD1 CDKN1C BTG1 ZFP36L1 RHOB KLF6 DEDD2 CSRNP1 CCN1 INTS6 CITED2 DNAJB4 SOCS1 HSPB1 MAFF HSP90AA1 ATF3 HSPH1 PER2

Column: cd-23-0857_table_s4_suppst4.xlsx-Epithelial_F2-pEpi30_FU2_shared_enteroendocrine
Genes (83): BRS3 CACNA2D3 TMSB15B CELF3 THBS2 MYH8 RAMP1 FBN1 MMP16 LINGO2 DNAJC12 CHGB FEV CALCR WNT4 TMEM86B TM4SF4 AK5 INHBA NKX2-2 PRCP SCGN MYH4 CIROZ MS4A8 SCG3 NR0B2 QDPR VSTM2L F10 SCG5 CACNA1A VGF NFASC SLC29A4 PAPPA2 C8G SCAMP5 NPY1R SLC18A1 DDC CNGA3 VWA5B2 CRYBA2 CHGA ADH1B PCYT1B SLC6A5 EMC10 TMEM190 CPE ASGR1 AIDA SCG2 IL13RA2 REG4 SNAP25 CGA SH3RF3 CNIH2 PAK3 MYH13 ADCY2 ADORA2A GNG2 SMIM41 FGF14 C7 PDK4 MS4A15 RIIAD1 KCTD12 TGFB1 GC DIRAS3 SLC12A5 SMOC1 PYY CBY3 TM4SF5 LALBA TPH1 FAM181B

Column: cd-23-0857_table_s4_suppst4.xlsx-Epithelial_F2-pEpi31_FU2_shared_FU1_FAP_MUC2_TFF3
Genes (65): EIF1 CCDC83 ABCA4 RSPH4A ZG16 RAB3C FRZB CCDC192 MUC2 ASPH CCDC60 KRTAP4-1 SPINK4 CLCA1 FAP PGM5 FCGBP DLL1 STK31 FFAR2 REP15 TATDN1 KRT20 KRTAP3-3 SPDEF SBSPON ITLN1 HES2 RAB5C SELENOM KRT10 NKIRAS2 UGT2B7 PLPPR1 MB CRACR2A KRT40 CALML5 DNAJC7 RAB26 ZNG1F RPS29 CDH11 FETUB TPSG1 LRRC26 TFF3 C1QL2 PRAC1 CATSPER4 KLK1 ZNG1E ATOH1 RPL30 C17orf113 RPL13 GALNT8 URAD PERM1 ST6GALNAC1 CCL24 REG4 POU2AF3 RPL37 EIF3E

Column: cd-23-0857_table_s4_suppst4.xlsx-Epithelial_F2-pEpi32_FU2_unique
Genes (97): CXCL17 CRIP2 TIMP1 SERPINA1 SLURP2 C1R PPP2R2C AQP3 DUOX2 LCN2 TMC5 CP WFDC2 BMERB1 ITGA2 HLA-DQB1 SERPINB1 MSN MPZL2 BACE2 PRSS1 HLA-DRB5 REG3A TFF2 MUC4 GPRC5A CAPN12 LTC4S LY6D SLC16A3 ZG16B NNMT SEMA3B MUC1 FAIM2 SHC2 MUC5B LAMB3 TNFRSF6B SAT1 SLC6A14 MMP1 VWA1 SELENOM PKM HLA-DQA2 PDZK1IP1 CFB SPAG4 ANGPTL4 GNA15 OLFM4 C3 TMEM163 TCN1 RARRES2 COXFA4L2 PDIA2 CAVIN3 ARLN NPDC1 DUOXA2 HAS3 COL18A1 NUPR1 CA9 CD5 ACTN1 MXRA5 VSIG1 BHLHE40 PMEPA1 GOLM1 MMP7 ITIH4 PDLIM4 KRT16 PLOD2 ENO2 MKNK2 EGLN3 BPIFB1 CLIC3 TRNP1 SERPINA3 PRSS2 DOC2B HIF1A HLA-DRB1 ITGB6 SLC40A1 SEMA4B ERO1A OSMR CD24 CA12 MUC5AC

Column: cd-23-0857_table_s4_suppst4.xlsx-Epithelial_F2-pEpi33_FU2_unique
Genes (74): EBF4 IL17C TNFAIP2 CHRNA1 EDIL3 KNG1 AGT NPIPB2 ZBTB46 CHST13 B4GALNT4 IL4I1 CXCL2 DSCAML1 ACKR3 ALPK3 CFB LYPD2 CAMP TRIM31 ICAM1 TAC3 CXCL1 C3 TNIP3 MXRA8 LRG1 SLC52A3 C4BPA IL1RAPL1 CEBPD S100A9 SLC26A4 SPRR2A PGGHG CCL20 SAA1 HP CA4 APOL1 SAA2 FKBP10 BNIP5 RGS7 ATP12A FOLR3 AHSG KIRREL1 TRDN GPR132 CASP5 KEL DES IL23A CD7 TNFAIP3 CHI3L1 PARM1 SELE NENF MYBPHL CHRD CEACAM7 TNFSF14 OBSCN SULT1C4 VPS9D1 GABRE DEFB129 CCL2 KRT84 EREG KISS1 PTGS2

Column: cd-23-0857_table_s4_suppst4.xlsx-Epithelial_F2-pEpi34_FU2_shared
Genes (96): ABCG2 SULT1A1 MME ASAH2 SLC6A19 MYO7B SULT1A2 MYO15B C1orf115 CYBRD1 KIFC3 DHDH APOA4 MAF DGAT1 NPC1L1 ACHE SECTM1 AQP10 TMPRSS15 C11orf86 SLC30A10 CYP2D6 SMLR1 ALPI OR51C1 LEAP2 SLC5A1 SLC28A1 AVP ASPDH MGAM MS4A10 GDA GLRX SSUH2 AQP7 S100G PCK1 CYP4F2 SI SLC52A1 APOB CREB3L3 FABP2 MUC3A TM4SF20 SLC2A5 ANPEP CD36 PMP22 ACE SLC26A3 NOS2 SLC46A1 TREH ERICH4 ACE2 TMEM236 ENPP7 SLC1A7 ENPP3 CIDEB ADIRF ADA UGT1A1 CIDEC ABCG5 ATP8B2 PRAP1 FGL2 APOA1 CYP3A4 XPNPEP2 AKAP19 SUSD2 FADS6 GK SLC5A9 MYO1A ALDOB ABCC2 APOC3 MTTP C8G GIP SLC15A1 CEACAM20 NAALADL1 CDHR2 CDHR5 TBX10 MPP1 ACY3 MEP1B C3orf85

Column: cd-23-0857_table_s4_suppst4.xlsx-Epithelial_F2-pEpi35_FU2_shared_parietal
Genes (74): CNTD1 VLDLR SLC2A12 APLP1 GSDME SIGLEC11 FAM131C ALDH1A1 KCNJ16 ATP4B NALF2 KIT FRMD1 CYP7B1 OXCT1 G0S2 SLC60A1 MITF CCN5 TRPM3 SPOCK1 ARRDC4 RAP1GAP STX12 PREX1 ALPK2 EIF5A2 ATP4A CKMT2 ITIH5 GHR NFE2L2 RBPMS2 IDH2 PLCXD3 MPC1 PDGFD CKB FNDC5 HSPB7 CDH2 NEGR1 GUCA1C CLIC6 ARMH4 HESX1 APOBEC2 ITPRIP SLC2A4 KIAA1191 GLUL ESRRG LIFR NR4A3 FGB ST8SIA1 MYRIP KCNMB2 ADAM21 TPD52L1 RGCC HRH2 EGFL6 GPC3 ESRRB ECI2 GRIA4 ADGRD1 KLHL5 GUCA2B DNER ZNF385B ETNPPL CCDC172

Column: cd-23-0857_table_s4_suppst4.xlsx-Epithelial_F2-pEpi36_FU2_unique
Genes (91): KCNN4 WNK4 PDLIM1 HOXA9 PHC3 EDN1 RHOB IER5L THBS1 NFATC1 ATF3 CCND1 ZIC2 ARRB2 TRIB1 CYP4X1 ZFP36L1 CAPN12 CCN2 PLEKHS1 PADI2 HMGCS2 TSPAN8 RETREG1 RPL22L1 EPHB2 CHMP1B EGR3 LEFTY2 SKIL ACSM3 PABPC1 GPR160 LMCD1 GDF15 GABRP TRAPPC6A ERRFI1 RAB11FIP1 PRKCI EPHB1 PNRC1 BTG2 LCN15 ENC1 ID1 DUSP2 LGR5 FOSL1 ODAM CCN1 ID3 NR4A1 SMOC2 NR4A3 NR4A2 UPK3B JDP2 CDK6 RBPMS IMPDH2 ZNF581 KLF10 KRT80 LEFTY1 MYADM APP GADD45A DPYSL2 ETS2 MARCKSL1 GEM SEC62 CEL ZNF703 LRRC31 FHL2 DUSP4 TNIK RPS4Y1 EPHA2 TCIM PRAG1 BBC3 OLFM2 CCND2 RASSF4 SELENOW RPL3 SOX9 ALDH1L1

Column: cd-23-0857_table_s4_suppst4.xlsx-Epithelial_F2-pEpi37_FU2_shared
Genes (88): MYCN LY6E SALL4 PDIA6 OBSL1 FADS1 DOCK9 ADAMTSL4 TUSC3 APOE TGFBR1 TUBB6 TMEM52B VIT ISYNA1 BASP1 TDRD12 MAGEA4 IGF2BP1 SEMA4C ATP6V1C2 ERVH48-1 OPRK1 PLAC9 PRAME RHOBTB3 ANXA8L1 SYCE1 CTAG2 LRP2 PEG3 CT45A1 AIF1L CLDN19 XAGE2 SLC1A3 LOXL2 NLRP7 LAMC1 LIN28B DPPA3 TINCR MYH10 STEAP1B SMTNL2 CPVL NSG1 TP63 TNNT3 ELOVL5 TENM3 UCHL1 GATA3 FSTL1 SERPINB9 CAV1 CFAP300 PTN UGT3A1 CHST14 MYCT1 ZFP42 MUC15 KANK4 COL5A2 STC2 L1TD1 KCNG1 GLDC CACNG4 FBLN1 BCAT1 CLDN6 SIGLEC6 ZIC1 IFI6 MXRA7 FAM178B MEST BEX3 BEX4 SLC18A3 P2RY6 SLC12A3 GATA2 PPT1 TFAP2C SH3BP5

Column: cd-23-0857_table_s4_suppst4.xlsx-Epithelial_F2-pEpi38_FU2_shared_B
Genes (87): CD9 CHAC1 RAB11FIP1 TP53INP2 GABRP STEAP4 RND1 COL6A1 DEFB103A PRDM1 CFLAR TYMP TM4SF1 RNF213 ABHD11 FAM25A CXCL5 IL1RN CD59 FBXO32 ERO1A KRT6A PITX1 CARHSP1 DHRS9 OCLN CLDN18 IL38 TMPRSS2 GPRC5A KIFC3 CST6 PRSS8 CPM FST UPP1 LBH KLK6 ANXA1 SDR16C5 PDZK1IP1 CDKN2B TACSTD2 IRAK2 TGM2 KLK10 HLA-E UBE2H PTAFR ADGRF1 SERPINB7 METTL27 PLAUR SLC6A14 CEMIP PLAU RAB3B APOL1 PIK3IP1 CEACAM5 MUC20 STRIP2 RDH10 SPRR1B HK2 ITGA2 COXFA4L3 IL36B LAMB3 SPRR1A CEACAM1 IGFN1 DSG3 MMP12 GH1 NTHL1 SPNS2 LHFPL2 ICAM1 FAXDC2 SOD2 LAMC2 LMO7 CD163L1 CTSL ATG9B PLA2G2F

Column: cd-23-0857_table_s4_suppst4.xlsx-Epithelial_F2-pEpi39_FU2_unique
Genes (67): COL9A3 FKBP10 LMX1A ANKRD34B SDC2 PCP4 PLCL1 DLGAP1 NKD1 CCN2 LGR5 C1QTNF3 LRRC3B GABRB2 GABRB1 ZNF648 AMACR CERS4 CPN1 RELN FXYD2 PGM5 TTYH1 TBC1D4 SCUBE3 ETNK2 SP9 NTM FZD10 RSPO3 ARL11 DRD2 FREM2 CTNNA2 DLK1 SMOC2 LARGE2 GREB1 ELN EVA1A HOXD3 CFI SP8 TMEM63C A2M SLC45A2 ZNF471 CLSTN2 SEMA3A KCNJ10 STRA6 HS3ST4 CLEC3A PDZRN3 MYBPC2 NOTUM RBP1 CES1 IGF2 BMPR1B CHST15 GABRA3 STRIT1 SYT1 GAD1 TGFB2 LIPC

Column: cd-23-0857_table_s4_suppst4.xlsx-Epithelial_F2-pEpi40_FU2_shared
Genes (96): C1orf115 MYO15B AKR1C1 CES2 GPT CLCA4 HPGD DGAT1 MEP1A GDPD2 ADIRF ANPEP DHRS11 KHK CDHR2 SLC4A7 GPAT3 ACY1 ETHE1 SULT1A1 SMIM24 ACSL5 TMEM82 ACAA1 SLC67A1 C3orf85 SHD GPA33 GDA BTNL8 TMEM253 MISP SI PEPD PPP1R14D LGALS3 TM4SF20 TTC36 LEAP2 CDH17 CAMK2N1 OTC GNA11 SERPINB6 MEP1B DHDH TMPRSS15 MYO7B MUC17 TM6SF2 MYO1A MUC3A ACE2 REG4 HSD17B2 SLC28A2 PHGR1 FABP1 CBR1 ALDOB MALL ESPN CIDEB C11orf86 CHST5 XPNPEP2 CREB3L3 LGALS4 GSTA1 RGS2 NHERF4 MUC13 KRT20 OTOP3 CA1 NAPRT PCK2 AOC1 VIL1 ADH4 CDHR5 MOGAT2 CTSZ TMEM54 NHERF1 GCNT3 FMO5 SLC6A19 ANKRD40CL TM4SF4 CHP2 PMP22 CYBRD1 MT1M SLC13A2 SLC26A3

Column: cd-23-0857_table_s4_suppst4.xlsx-Epithelial_F2-pEpi41_FU2_shared_ISG
Genes (98): HLA-B HLA-A IL18BP XAF1 HLA-F GBP2 BNIP5 TRIM22 RSAD2 ETV7 HELZ2 DUOX2 GBP4 ISG15 TAP2 TNFAIP2 IFI35 HLA-DQA1 IFITM3 CIITA HLA-DRB1 BATF2 EPSTI1 UBD HLA-DRA OAS2 GBP1 TRIM31 APOL6 SOD2 STAT2 CD274 SAMHD1 TGM2 IFIT3 APOL2 DEFB4A IFI44L ICAM1 IDO1 CFB CXCL11 PARP9 SECTM1 IRF1 WARS1 SDC4 JAK2 IFIH1 CX3CL1 OR2I1 HLA-E PARP14 PDCD1LG2 SAMD9L IFIT2 HLA-DMB GBP5 TYMP PLAAT4 OAS1 OASL HLA-DPA1 TNFRSF6B CXCL5 MX1 HAPLN3 SP110 IFITM1 TNFSF10 NLRC5 OAS3 CMPK2 IFI27 STAT1 ZBP1 CD74 CXCL10 UBE2L6 DDX60 LAP3 BST2 CXCL9 ZNFX1 PSME2 RNF213 VAMP5 IFIT1 APOL1 PSMB9 PSMB8 IL32 PSMB10 TAPBP TAP1 ADAR BIRC3 NUB1

Column: cd-23-0857_table_s4_suppst4.xlsx-Epithelial_F2-pEpi42_FU2_unique_histone
Genes (88): CHCHD5 MRPL20 MIB1 CRABP1 SNRPD2 SNRPG HES4 FTL AP2S1 RPL28 UBE2S SNRPE CR1L MRPL33 H2AC8 EEF1E1 MAGOH TTL NOSIP SYMPK GUCD1 ROMO1 COPS9 SELENOW LSM7 SEM1 METTL26 SNRPD1 ZNF580 TTC39C TOM1 H2AC19 ERVK3-1 H4C8 CABIN1 NPC1 DPM3 H2BC21 SNRPD3 NDUFA3 LPL H2AC6 CDKN3 STMN1 ZNF593 CCDC124 MRPL57 H1-2 ZNF749 GALK1 H2BC17 TMEM238 RBBP8 BOLA3 MICOS10 HSPA6 RAD51C ABHD3 PSMA7 MCM5 SKA3 CD177 RPP21 H2BC5 FMC1 H2BC9 SUB1 ESCO1 H2BC11 CDC42EP5 TMSB10 OR2B6 RPL18 SAP18 H3C10 H3C8 SYCE1L ZC3H8 H2BC12 TMEM160 CD109 H2AC25 HSPB1 HMGN2 RAMP1 RMC1 POLR1B HMGXB4

Column: cd-23-0857_table_s4_suppst4.xlsx-Epithelial_F2-pEpi43_FU2_shared
Genes (93): CBLC ASL CSTB CD63 ZBTB7C NARS1 REPS2 LGALS3 AURKAIP1 RPL17 POLD4 SUCNR1 SULT1B1 MLPH GSN ADAP1 LGALS4 GDPD3 ANXA4 HAGHL AGR3 SMIM22 KRT7 HOXB7 CTSS IL1R2 CTSE GABRP SYT8 GPX2 CCDC198 KIF26A AKR1B10 ELOB CTSA MVP HSPG2 MSLN IGFBP4 HOXC10 FIS1 NICOL1 ANXA10 MDK APRT TSPAN8 S100A6 NOS3 SUCLG2 BLVRB PLA2G10 ACY1 SULT1C2 SPNS2 CA2 METRN MGLL BLOC1S1 CFD GRN CALML4 NDUFS7 AHNAK2 AFG3L2 LAD1 AOC1 REG4 DPP7 ACADVL CIAO2B RALBP1 ABCB8 ONECUT2 TST NDUFB2 TSPAN1 ACAA2 CHCHD10 LIMA1 GSTK1 C1QTNF12 CYP2S1 AADAC SQSTM1 NAPRT ZNHIT1 BRI3 CYBA C19orf33 SH3BGRL3 ETFB HMGCS2 RAB27B

Column: cd-23-0857_table_s4_suppst4.xlsx-Epithelial_F2-pEpi44_FU2_unique
Genes (88): PRR15L NBPF14 GPA33 BEND5 CD40 CASP1 BTK KRT20 BDNF EXD3 TMEM26 HRCT1 HEPACAM2 SLC30A4 DNASE2 PIK3AP1 OR2A7 NEURL1 MT1X CCL23 AOC1 MTNR1A CNTFR BEST4 MT1M CLCN1 NAPSA NOTCH2 ADGRG4 CA7 GSN CCNYL1 PPP1R14D CHP2 CEACAM3 EDN3 MAB21L4 APOC2 CDH23 HOXD3 VAV1 ENHO OTOP3 EREG GUCA2A CORIN GUCY2C ADAMTS14 DOCK8 MT2A MT1E KRT72 ADCY5 KRT73 C2 PLAC8 CASP5 PRKG2 KRT2 TMEM176A RHOV GUCA2B MT1H ONECUT2 TMEM176B OR2S2 CPA2 HES4 GFI1B PDE3A FAM13A ITM2C CCNJL NBPF26 CITED1 MT1G OTOP2 CCNG2 SPIB CARD16 ATP8B4 VIPR1 APOBR FYB2 CFTR CDK18 PPP1R14C VSIR

Column: cd-23-0857_table_s4_suppst4.xlsx-Epithelial_F2-pEpi45_FU2_shared_FU1_NME1
Genes (100): SLC25A3 SRM RHOA PARK7 CCT7 YBX1 PRDX3 CACYBP FABP5 PRDX1 SNRPE HSPE1 PSMA3 ATP5PB ERH PSMB1 HSPA8 EBNA1BP2 ATP5MC3 RPS17 ENO1 NUCLEOLIN PTMA RAN TCP1 PTGES3 CCT5 BTF3 LDHA EIF4A1 PPIA NME1 TOMM5 ATP5F1C PSMA2 SNRPG HNRNPC TPI1 HNRNPK PFN1 UQCRFS1 TALDO1 NHP2 PSMA5 LSM5 ACTG1 MDH2 SERBP1 SNRPF HSPD1 CCT8 LSM4 PRMT1 PSMA4 CCT2 NPM1 HSP90AB1 RANBP1 POMP MTCH2 CYCS SLC25A5 EIF3I TOMM22 NDUFAB1 PPA1 MRPL3 PSMA7 TXN H2AZ1 STRAP PSMB3 EIF5A PRELID1 EEF1E1 SNRPC UCHL3 ATP5F1A PPP1R14B SLIRP BZW2 CCT6A ALYREF TOMM6 PSMB2 ATP5F1B MGST1 TIMM17A PGK1 HMGA1 MRPS35 PSMA6 STOML2 VDAC1 C1QBP MRPL13 TXNL4A MICOS10 SSR3 MRPL36

Column: cd-23-0857_table_s4_suppst4.xlsx-Epithelial_F2-pEpi46_FU2_shared_normal
Genes (97): RPS4Y1 HLA-DQB1 NPDC1 RPL26 RPS14 TSPO OST4 ATP5F1E PNKD PPIB HLA-DPB1 WDR83OS RPL36A DPM3 RPS27L TESC RPL9 MZT2B ATP5MC2 RPL11 RPL29 HIGD2A MGST2 FAU MRPS21 RPL13A RPL39 RPS6 HLA-DRB1 ALDH3A1 RPL41 GSTP1 HLA-DPA1 RPL32 RPL18A RPL3 TPM2 ADH1C POLR2L RPL13 CYSTM1 AGR2 DEGS2 C12orf57 RPS21 SERF2 HLA-DRB5 RPS2 RPL35A STARD10 RPS15A RPL31 DDT NUDT8 TMEM238 RPS12 RPS24 GMDS ORM2 LIME1 UQCRQ RPL22L1 CYB5A RPS27 TMEM258 MIA RPS10 CXCL17 RPS3A RGS5 CD74 RPS28 RPL34 IFI27L2 RPL15 HLA-DRA MGMT HLA-DMA NME2 CTSH RPS23 SPINK1 RPS13 PLA2G10 MZT2A NOP53 H2AJ RPL24 RPL14 RPL36 RPS9 RPS26 RPL12 UQCC2 PPDPF FXYD3 SYTL1

Column: cd-23-0857_table_s4_suppst4.xlsx-Epithelial_F2-pEpi47_FU2_unique_KRT31_FGF3
Genes (75): FGF19 ATOH8 GDNF ZNF385D LMO2 NXPH3 WNT6 TRH OC90 GPR132 CD1D KLF14 GGH DPEP1 ADAMTS18 DLX4 ALK TMEM47 BGN ZNF280A ACKR3 MYH7B CD36 FGF18 LYPD1 FGF3 CST1 HOXD11 PCOLCE2 NKD1 APCDD1 ZNF385B FZD10 AGTR1 LOXL4 GJA1 BAMBI TSPAN11 GABRA3 CPA6 GLYATL3 BSX TCHHL1 WNT10A ROBO2 GPR83 SP9 AMBN CES1 NOTUM TMEM59L CALCB NELL2 LRRC3B DMRT2 DLX3 KCNN1 TMPRSS11E CD8B ADAMTS10 MSX2 SORCS3 COX4I2 KRT31 PRR9 CADM1 FREM2 LY6G6D MUCL1 DNAJC5B SERPING1 DYNC1I1 OLFML3 ABCC9 SOX14

Column: cd-23-0857_table_s4_suppst4.xlsx-Epithelial_F2-pEpi48_FU2_shared_mesenchymal_ANKRD2_IL6
Genes (79): LAMC1 CSF2RA ZNF114 MFAP5 AKAP12 ALPP SEMA5A GATA3 MYH15 TUBB6 IL6 SAP25 CADM1 CCDC80 AKR1D1 HEG1 ADAM23 ADGRE1 XAGE2 SLC39A1 NSG1 WNT7A PSG2 PSG3 SLC13A3 CFAP107 ANKRD2 LVRN PTGES NMRK2 LOXL2 CHST14 CAVIN1 ZFP57 FBLN2 SBSPON ATP1A2 CLEC2L MEST GDF6 JPH2 LY6K FOLR1 MSRB3 POMC DEGS1 GJA5 PLAC9 CALHM3 ATP6V0A4 TUBB2B OLR1 SLC18A3 OR56A3 SCHIP1 COL4A1 SERPINE1 PSG6 COL9A3 TCERG1L LARGE2 ALPL FLNA ANKRD1 KLRG2 L1CAM CLDN6 GAS7 DLK2 VGLL1 ADAMTSL4 PSG5 SLC12A3 BASP1 GCK DPPA2 FSTL1 CALD1 NPPB

Column: cd-23-0857_table_s4_suppst4.xlsx-Epithelial_normal-pEpi1_N
Genes (96): AQP10 PPP1R14D SLC7A7 GK ADIRF GPX4 SLC15A1 RHOF RNF186 TMEM37 ACE APOA1 C8G TM4SF5 ANKRD9 ISG20 MGAM IL32 APOA4 AQP11 FABP2 GCHFR S100G CD36 TREH APOC3 B2M ENPEP FADS6 APOB ENPP3 ATP8B2 ACY1 CYP3A4 C3orf85 DNASE1 NPC1L1 UGT1A1 TM4SF20 SMLR1 C11orf86 SAT2 PLAAT4 HLA-C GLRX MUC13 SLC28A1 AQP7 MYO15B SECTM1 ANPEP PRAP1 CDA MDK ALPI MPP1 CEACAM20 DPEP1 HLA-A CDHR2 PMP22 NAALADL1 ADA SELENOP ACE2 CD74 DHDH SERPINA1 SLC2A5 LEAP2 HLA-DRB1 SLC5A1 ERICH4 SULT1A2 AKAP19 SLC6A19 SLC39A4 XPNPEP2 ALDOB CYP2D6 HLA-DRA HLA-B CIDEB SUSD2 TNFRSF1A ASAH2 CDHR5 ACY3 SSUH2 SLC46A1 CYP4F2 CYP2C9 MME CIDEC ENPP7 CREB3L3
